Paper: PMC9623390
Gene lists read by software from the paper's tables and supplementary files (Rummagene). Names were converted to human gene symbols, whatever the organism studied; row order is not kept.

Column: sj-xlsx-4-cix-10.1177_11769351221132634.xlsx-Sheet1-Unnamed_1
Caption: sj-xlsx-4-cix-10.1177_11769351221132634 – Supplemental material for Integrated Molecular Analysis Reveals 2 Distinct Subtypes of Pure Seminoma of the Testis  Click here for additional data file
Genes (115): ASCL2, INSL3, S100A8, APOC2, FATE1, PROK1, KRT17, SERPINA9, PTGDS, ALOX15B, ARX, NT5DC4, EHF, HP, NUPR1, CGA, ACE2, SERPINB12, HMGCS2, HPGDS, CD1B, TSPAN8, OSR2, G0S2, SULT2B1, CP, C6, HMGA2, TMEM132D, CSF2, MT-ND3, GSTA1, MGARP, ATP1A4, CTSK, CHIT1, PVALB, MAGEA4, SULT1C2, IL20RA, INSYN2B, DNASE2B, OTUD6A, MARCO, MT-ND5, FBP1, CDA, RAB6D, KCNN4, HSD17B3, CR2, MAGEA3, INHA, TKTL1, CCL19, SLC18A1, CCN5, MAGEA6, APOA1, DCSTAMP, S100A6, TEX13B, RELN, MT-ND4L, VNN1, MT-CO3, CCL21, CXCL3, SLC18A2, MT-ND1, PTGES, PCDHGC4, CXorf65, STAR, RGS7BP, COXFA4L3, VMO1, CCL1, LTB, PLA2G2A, VIT, LST1, VPREB3, BPI, MT-CO2, FFAR4, MT-ATP6, PLEK2, MT-CYB, ASGR1, CALB2, REP15, MT-ATP8, CLEC4E, PI16, FDCSP, MT-ND2, TIMP1, POMK, PROKR2, HLA-DQB1, ANGPTL1, MT-CO1, OR51I1, DLK1, ACBD7, WFIKKN2, HS6ST2, MT-ND6, TREM2, HTRA4, MT-ND4, S100A11, NPIPA3, GP1BA

Column: sj-docx-1-cix-10.1177_11769351221132634.docx-0-Signature_genes
Caption: sj-docx-1-cix-10.1177_11769351221132634 – Supplemental material for Integrated Molecular Analysis Reveals 2 Distinct Subtypes of Pure Seminoma of the Testis  Click here for additional data file
Genes (11): NFKBIZ, TSPAN8, LZTS1, BMP2, GAL, MFAP4, FAM89A, APOA2, FOXA2, GPC4, VTN

Column: sj-xlsx-5-cix-10.1177_11769351221132634.xlsx-E2F_checkpoint-Gene_symbol
Caption: sj-xlsx-5-cix-10.1177_11769351221132634 – Supplemental material for Integrated Molecular Analysis Reveals 2 Distinct Subtypes of Pure Seminoma of the Testis  Click here for additional data file
Genes (91): XPO1, USP1, BARD1, GINS1, NUP153, MCM4, CIT, KIF4A, SMC6, TRA2B, CDK4, CDC25A, CDKN1B, STAG1, MCM7, DNMT1, PRKDC, MMS22L, MLH1, RPA1, PRDX4, CCNB2, ING3, GINS4, RAD21, BUB1B, MYBL2, NOP56, HMGA1, PLK1, KPNA2, PDS5B, POLD2, CDCA8, ORC2, CSE1L, GSPT1, PMS2, TUBB, SMC3, RACGAP1, ILF3, RAD50, PLK4, ESPL1, RFC1, TIMELESS, MCM6, NBN, BRMS1L, HUS1, RFC2, TMPO, AURKA, DCLRE1B, CTCF, CTPS1, SSRP1, SYNCRIP, TOP2A, HELLS, LMNB1, NCAPD2, NUP205, TCF19, SMC4, MSH2, RFC3, MCM5, LBR, PPM1D, MAD2L1, IPO7, XRCC6, MCM2, RRM2, BRCA1, KIF18B, NOLC1, PNN, BRCA2, NUDT21, DEPDC1, DLGAP5, DIAPH3, SMC1A, EIF2S1, PRIM2, RAN, WEE1, RAD51AP1
